Gene lists read by software from the paper's tables and supplementary files (Rummagene). Names were converted to human gene symbols, whatever the organism studied; row order is not kept.

Genes (5): CD163, CD40, CD68, CD86, FCGR1A
Column: 1742-2094-10-35.nxml--Antigen
Caption: (Figure 6). Activated microglia in the rim of chronic active lesions lacked MR and CD16**3**  Marker expression in multiple sclerosis (MS) lesionsCD68CD40CD86CD64CD32Mannose receptorCD163

Paper: PMC3610294
